Paper: PMC8799212
Gene lists read by software from the paper's tables and supplementary files (Rummagene). Names were converted to human gene symbols, whatever the organism studied; row order is not kept.

Column: tcr-10-06-2663.nxml--Gene_markers
Caption: with these markers in STAD via the GEPIA database and similar results were found (**Table 3**)  Correlation analysis between PGR and relate genes and markers of monocyte, TAM, macrophage, DC and Treg in GEPIAPCD86CD115 (CSF1R)CCL2CD68IL10INOS (NOS2)IRF5COX2 (PTGS2)CD163VSIG4MS4A4AHLA-DPB1HLA-DQB1HLA-DRAHLA-DPA1BDCA-1 (CD1C)BDCA-4 (NRP1)CD11c (ITGAX)FOXP3CCR8STAT5BTGFβ (TGFB1)
Genes (16): CCL2, CCR8, CD163, CD68, CD86, FOXP3, HLA-DPA1, HLA-DPB1, HLA-DQB1, HLA-DRA, IL10, IRF5, MS4A4A, OCA2, STAT5B, VSIG4
